Gene lists read by software from the paper's tables and supplementary files (Rummagene). Names were converted to human gene symbols, whatever the organism studied; row order is not kept.

Genes (32): RACK1, MOV10, DDX39A, HSPA1B, NONO, HNRNPA1, IGF2BP3, TRA2A, INTS4, SRPK2, DDX3X, SF3B3, KHDC4, DHX15, PRPF38A, MBNL1, THOC1, BUB3, ESRP1, HSPA1A, TSEN54, PPIH, CPSF6, DDX5, KHDRBS1, NCBP3, FUBP1, PRPF39, BCAS1, FMR1, EEF1A1, MSI1
Column: 13395_2025_374_MOESM9_ESM.xls-P_value-Unnamed_0

Genes (169): KHDRBS2, SF3A1, CELF1, NCBP1, HNRNPAB, RBM25, TRIM24, U2AF1L4, SNRNP25, SRSF11, ZNF326, DNAJC6, RBM4B, THOC7, CWC27, PQBP1, C1QBP, PCBP1, SNRPC, ZCCHC8, PRPF3, UBL5, PRPF40A, PTBP3, SRPK2, NCBP3, RBM39, RNPC3, LSM1, PCBP4, RBM42, RBFOX2, SNRPG, CCDC12, USP39, IK, MBNL1, CIRBP, LSM3, SNRNP35, HSPB1, HTATSF1, INTS6L, YBX3, LUC7L3, SAP18, THOC3, GEMIN2, QKI, TXNL4A, HSPA1B, AQR, NCBP2, CCAR1, WBP11, WDR77, ZBTB35, PTBP2, PPIL4, ZCRB1, SF3B5, SFPQ, PRPF39, PAXBP1, PPP1CA, NUDT21, RBM5, INTS4, CLK1, THOC1, RNPS1, CLK4, CELF5, SNURF, BUB3, LUC7L, CCNQ, PPIL2, RBM26, SNRNP48, SNRPE, DHX9, RBM15, MATR3, SNU13, ZC3HAV1, TCERG1, CD2BP2, DDX50, RACK1, PPWD1, SNRPD2, ZC3H11A, FMR1, INTS7, C9orf78, SNRPF, RALYL, EEF1A1, INTS6, PPIL1, ZC3H4, PSEN1, TTC14, TOPORS, KHDRBS3, TIA1, SRSF3, DDX18, SRPK3, ESRP1, HNRNPU, SRSF7, SRSF12, ZMAT5, SF3B1, TNPO1, ZRANB2, WBP4, SLU7, ELAVL2, CTNNBL1, DNAJC8, TRA2B, SRSF10, TSEN54, SNRNP40, LSM10, SDE2, LSM8, NUMA1, PRP4K, MOV10, MFAP1, U2SURP, DHX40, PRPF18, THRAP3, HNRNPLL, ARGLU1, HSPA5, PPIE, SREK1, THOC2, IGF2BP3, HNRNPDL, NSRP1, ZMYM3, NOVA1, FUBP1, HNRNPUL2, TARDBP, HNRNPK, ELAVL4, RBMS1, RBMX, DHX15, SRSF8, SRSF1, ZMAT2, RBM23, RNF20, CPSF6, PSIP1, NONO, MBNL2, RBM3, DDX17, HNRNPF
Column: 13395_2025_374_MOESM10_ESM.xls-P_value-Unnamed_0

Genes (398): ZC3H18, BAG2, KHDRBS3, CSN3, EIF3A, CCAR1, DHX38, DHX34, YJU2B, SF3A2, WBP11, NRIP2, HNRNPA2B1, TXNL4A, DHX36, PRPF38B, MYEF2, NCBP3, HNRNPUL1, PRCC, LSM10, SMU1, UBL5, ELAVL1, GEMIN2, LSM7, SF3B4, NCBP2, FAM50A, GPATCH11, KHDRBS2, SF3B1, NELFE, CPSF6, XAB2, SFSWAP, LUC7L3, SNRPB2, ESRP1, PRPF38A, ZMAT5, RBM7, RBM27, U2SURP, CCNQ, ACIN1, RBM22, PTBP3, TNPO1, HNRNPC, HNRNPA3, DDX41, CELF3, U2AF2, DHX16, PPIH, ZFR, THOC5, SLU7, BCAS2, KIN, MBNL1, RBMX, INTS7, HNRNPK, DHX57, SNRPC, SNRPB, DHX9, PPIG, PPWD1, INTS4, RALY, SEC31B, RBM45, CWC22, EIF2S2, NKAP, HNRNPLL, TTC14, CIRBP, HNRNPAB, ISY1, CLK1, ESRP2, RBFOX1, PABPC1, FAM50B, CDK11A, SF3B2, SRSF8, INTS6, RBM15B, FUBP1, THOC1, PPP1R8, HNRNPD, SF3A3, OBSCN, PPIL3, PSIP1, DDX27, HSPA8, DNAJC6, SDE2, SRSF6, ZMYM3, GRSF1, PQBP1, DDX5, NONO, PDCD7, CELF1, MTREX, NAA38, RBBP6, HSPA5, WDR77, TSEN2, RBM26, SNRPG, SNRPF, RBM14, CHERP, RBM8A, NOVA1, LSM6, IK, PRPF3, LSM1, LSM5, RBMS1, MBNL2, KHSRP, PPM1G, QKI, RNPS1, EEF1A1, SRRM1, PSEN1, PRP4K, LSM4, BUB3, DDX3X, ZBTB35, HNRNPA0, RBFOX2, U2AF1L4, ERH, SNRNP200, CELF6, ZNF346, RACK1, SNRNP35, DDX17, MATR3, THOC2, SRSF9, SRSF12, SMNDC1, RNF20, HNRNPH3, CLASRP, DDX1, RAVER2, SYNCRIP, GPKOW, NOVA2, WTAP, EFTUD2, RBMXL2, MOV10, GPATCH8, SNURF, ELAVL3, C9orf78, PCBP2, PPIL4, ZNF207, DDX3Y, BUD31, DDX21, SNRNP48, SRSF5, RNF213, SREK1, RNF34, ZC3H4, PCBP3, PPIL1, YBX3, TARDBP, RBMXL1, PTBP1, DDX19A, SNRNP40, RBM5, SNRPD3, CDC40, IGF2BP3, RBM3, AQR, SF1, CRNKL1, SNRPE, RBM39, HNRNPF, PRPF6, CACTIN, NUMA1, LSM2, RBM4B, THRAP3, SF3B6, ZC3HAV1, TCERG1, HNRNPH2, DDX50, SNRPD2, KHDC4, DDX39B, ZRSR2, TIAL1, DAZAP1, ZMAT2, PRPF19, ESS2, JUP, TOP1MT, PRPF40A, GPATCH1, FMR1, PCBP1, RBM4, TRA2A, CLNS1A, CELF2, BCAS1, RBMX2, RBM47, MFSD11, HTATSF1, SNRNP25, SRRT, RBM42, U2AF1, HNRNPU, ALYREF, ZNF830, SRSF10, ELAVL2, PLRG1, RP9, HNRNPDL, ELAVL4, NOSIP, ZCRB1, SRRM2, ZRANB2, DDX39A, CLK3, PHF5A, THOC7, GEMIN5, SRPK2, WDR83, SNRPD1, PRPF40B, HNRNPUL2, DHX8, FAM32A, ZC3H13, HNRNPM, PUF60, INTS1, CLK4, INTS6L, TOPORS, FUS, SNU13, RBM25, SNRPA1, DDX46, DHX40, HSPA1B, ZC3H11A, PRPF4, BUD13, CFAP20, RALYL, MBNL3, YJU2, ARGLU1, NUDT21, RNF113A, RBM23, STEEP1, CWC27, ZCCHC8, KHDRBS1, HSPA1A, MSI2, SNW1, PTBP2, ILF2, VIRMA, PRMT5, SNRPN, SAP18, LSM3, DDX23, TRA2B, CTNNBL1, SRSF2, INTS5, DDX20, FUBP3, FRA10AC1, SUGP1, SNRPA, LUC7L2, NCBP1, DHX15, SF3B5, NSRP1, CWC15, PCBP4, CELF4, SFPQ, SYF2, CCDC12, SNRNP70, SRSF11, AGGF1, PPIL2, DDX42, USP39, DDX6, THOC6, SSB, SRPK3, HSPB1, RNPC3, SRPK1, CD2BP2, WBP4, YBX1, SRSF3, CELF5, TSEN15, SF3B3, SART1, ZNF326, DDX18, HNRNPA1, THOC3, DNAJC8, RBM17, DDX19B, SPEN, CDK12, SF3A1, LSM8, TFIP11, RBM10, SRSF1, ZCCHC10, SNIP1, SRSF7, CDC5L, PAXBP1, MSI1, TRIM24, ILF3, LUC7L, PNN, PRPF18, RBM15, TRIR, TSEN54, MFAP1, AAR2, SRSF4, RNF40, SNRNP27, RAVER1, PPP1CA, TOE1, CDK10, DHX30, TIA1, PPIE, DHX35, SAP30BP, GPATCH3, PRPF39, MAGOH, C1QBP
Column: 13395_2025_374_MOESM11_ESM.xls-DGE-Unnamed_1

Paper: PMC11871629
